Gene lists read by software from the paper's tables and supplementary files (Rummagene). Names were converted to human gene symbols, whatever the organism studied; row order is not kept.

Genes (9): ASIP KLF4 MTAP PARP1 RAPGEF5 SOX6 TERT TYR TYRP1
Column: v1.xml-Table_2-Unnamed_1; v1.xml-Table_3-Unnamed_0

Paper: PMC12067251
